Paper: PMC7212806
Gene lists read by software from the paper's tables and supplementary files (Rummagene). Names were converted to human gene symbols, whatever the organism studied; row order is not kept.

Column: medscimonit-26-e921102.nxml--Gene
Caption: Chinese Hui population (OR, 0.29; 95% CI, 0.14–0.62; p=0.0009), even after Bonferroni’s correction (Padj=0.005) (**Table 5**)  Distribution of the haplotypes (>1%) in the ESR1 and ESR2 genes in the Chinese Han and Chinese Hui women with unexplained recurrent spontaneous abortion (URSA) and the controlsESR1HanCTATCATCCTTATTCESR2AGCAGTGACGGCGGT
Genes (7): AGT, ESR1, ESR2, GGCT, GLS, PCYT1A, SFXN1
